Paper: PMC12892724
Gene lists read by software from the paper's tables and supplementary files (Rummagene). Names were converted to human gene symbols, whatever the organism studied; row order is not kept.

Column: 13046_2026_3645_MOESM1_ESM.docx-1-Gene
Genes (5): RPL11, RPL3, RPL35, RPL8, RPS14
